Paper: PMC9246201
Source: Rummagene, which extracts columns of genes from supplementary tables. Genes are given as human symbols even where the study used another organism, and not in the table's order.

Column: pone.0270669.s001.xlsx-Ark1-S1_Table_The_significantly_most_up-_or_downregulated_genes_in_patients_with_ET_PV_or_PMF_during_treatment_with_rIFNα_data_set_2
Caption: and antioxidative defense genes at baseline and during treatment with rIFNα are presented in **S1 Table**  The significantly most up- or downregulated genes in patients with ET, PV or PMF during treatment with rIFNα (data set 2).In addition, data from the same patients compared to controls (data set 2) and another cohort (data set 1) are presented. Ctrl: control; rIFNα: interferon-alpha2; ET: essential thrombocythemia; PV: polycythemia vera; PMF: primary myelofibrosis; FC: fold change; FDR: false discovery rate.(XLSX)  Click here for additional data file
Genes (150): DEFA5, MSRA, RNF7, DEFB123, IDH1, TESMIN, PXDN, GPX5, MPV17, MB, PRPS2, DEFB129, AOX1, DUOX2, SFTPD, PGD, DEFB104A, TXNRD1, PDLIM1, CYBB, MT2A, SOD2, PNKP, GSTZ1, GPX2, OXR1, GSTA2, AKR1A1, ALDOA, SOD3, DUSP1, ATOX1, GSTM4, DEFB132, GLRX2, PTGS1, IPCEF1, NOX5, PRDX6, HSPA1A, SQSTM1, G6PD, GPX4, NQO1, AKR1B1, GCLC, DEFB103A, CXCR4, NQO2, GSR, SCARA3, DEFB108B, AKR1C3, PRDX2, ADH7, TTN, LPO, TPO, GPX8, PFKP, DEFB105A, SELENOP, CYGB, PREX1, CCND1, HMOX1, DEFB107A, MGST3, DEFB106A, SIRT2, ANGPTL7, TKT, GPX1, MT3, SRXN1, UCP2, DGKK, BNIP3, OXSR1, PRDX3, DEFA6, NOX4, DUOX1, GPR156, SELENOS, CAT, TALDO1, CYBA, DEFB121, PRDX5, ALB, DEFB119, MPO, PRG3, NCF2, GSTP1, DEFB118, CCL5, NOS2, DEFB127, GPI, FOXO3, DHCR24, APOE, TXN, PTGS2, MBL2, CCS, MGST1, FTH1, DEFB114, PRDX4, EPX, GSTT1, PRDX1, PFKM, PRNP, DEFB124, GTF2I, NME5, CSDE1, DEFB125, DEFB1, STK25, PGM1, TXNRD2, SOD1, DEFA4, GSTM3, TXNDC2, PRPS1, GSS, NUDT1, TP53, DEFB126, KRT1, EPHX2, SGK2, GSTT2, GPX3, GCLM, GLRX, DEFA1, ATM, ALOX12, FOXM1, MGST2, GPX7, NCF1, FOXO1
